Paper: PMC12711946
Gene lists read by software from the paper's tables and supplementary files (Rummagene). Names were converted to human gene symbols, whatever the organism studied; row order is not kept.

Column: 41598_2025_30021_MOESM2_ESM.docx-0-Gene_symbol
Genes (9): TFRC, CPT1A, SREBF1, ACOX1, SLC40A1, GAPDH, CD36, NFE2L2, FTL
